Paper: PMC6423036 (part 1 of 2)
Source: Rummagene, which extracts columns of genes from supplementary tables. Genes are given as human symbols even where the study used another organism, and not in the table's order.

Column: 41598_2019_41248_MOESM3_ESM.xlsx-TF_enrichment-TF
Caption: encodes a TF whose targets were also enriched in the Mediumpurple2 module (Supplementary Table **S2**)  Table S2
Genes (348): AHR, AR, ARID3A, ARNT, ASH2L, ASXL1, ATF1, ATF2, ATF3, AUTS2, BACH1, BATF, BCL11A, BCL11B, BCL3, BCL6, BCLAF1, BCOR, BHLHE40, BMI1, BRCA1, BRD4, CBX2, CBX3, CBX8, CCND1, CCNT2, CDKN2AIP, CDX2, CEBPA, CEBPB, CEBPD, CEBPZ, CHD1, CHD2, CHD4, CHD7, CIITA, CLOCK, CNOT3, CREB1, CREBBP, CREM, CRX, CTBP1, CTBP2, CTCF, CTCFL, CTNNB1, CUX1, DACH1, DCP1A, DLX4, DMRT1, DNAJC2, DROSHA, E2F1, E2F4, E2F6, E2F7, E4F1, EBF1, EED, EGR1, ELF1, ELF3, ELF5, ELK1, ELK3, ELK4, EOMES, EP300, ERAL1, ERG, ESR1, ESR2, ESRRA, ESRRB, ETS1, ETS2, ETV1, ETV2, EWSR1, EZH2, FLI1, FOS, FOSL1, FOSL2, FOXA1, FOXA2, FOXH1, FOXM1, FOXO1, FOXO3, FOXP1, FOXP2, FOXP3, FUS, GABPA, GATA1, GATA2, GATA3, GATA4, GATA6, GBX2, GFI1B, GLI1, GRHL2, GTF2B, GTF2F1, GTF3C2, HCFC1, HDAC1, HDAC2, HDAC6, HDAC8, HIF1A, HMGN3, HNF4A, HNF4G, HOXA2, HOXB4, HOXB7, HOXC9, HOXD13, HSF1, HTT, IGF1R, IKZF1, IRF1, IRF3, IRF4, IRF8, ISL1, JARID2, JUN, JUNB, JUND, KAT2A, KAT2B, KDM1A, KDM2B, KDM4A, KDM5A, KDM5B, KDM6A, KLF1, KLF2, KLF4, KLF5, KLF6, LDB1, LMO2, LUZP1, LYL1, MAF, MAFF, MAFK, MAX, MAZ, MBD4, MECOM, MEF2A, MEF2C, MEIS1, MITF, MNX1, MTA3, MTF2, MXI1, MYB, MYBL1, MYBL2, MYC, MYCN, MYOD1, MYOG, NACC1, NANOG, NCOR1, NCOR2, NELFA, NELFE, NEUROD2, NFATC1, NFE2, NFE2L2, NFIB, NFIC, NFYA, NFYB, NKX2-5, NOTCH1, NR0B1, NR1H3, NR1I2, NR2C2, NR2F2, NR3C1, NR4A1, NR4A2, NRF1, NSD2, NUCKS1, OLIG2, PADI4, PAX5, PAX6, PBX1, PBX3, PCGF2, PDX1, PHC1, PHF8, PIAS1, PML, POLD3, POU2F2, POU3F1, POU3F2, POU5F1, PPARA, PPARD, PPARG, PRDM1, PRDM14, PRDM16, PRDM5, RAC3, RAD21, RARA, RARB, RARG, RBBP5, RBPJ, RCOR1, RCOR2, RCOR3, RELA, REST, RFX5, RNF2, RUNX1, RUNX2, RUNX3, RXRA, SALL1, SALL4, SAP30, SETDB1, SIN3A, SIN3B, SIRT6, SIX5, SMAD1, SMAD2, SMAD3, SMAD4, SMARCA4, SMARCB1, SMARCC1, SMARCC2, SMARCD1, SMC1A, SMC3, SMC4, SOX11, SOX17, SOX2, SOX3, SOX6, SOX9, SP1, SP2, SP4, SPI1, SREBF1, SREBF2, SRF, SRY, STAG1, STAT1, STAT2, STAT3, STAT4, STAT5A, STAT6, SUPT20H, SUZ12, TAF1, TAF15, TAF2, TAF7, TAF7L, TAL1, TBL1XR1, TBP, TBX20, TBX3, TBX5, TCF12, TCF21, TCF3, TCF4, TCF7, TCF7L2, TDRD3, TEAD4, TET1, TFAP2A, TFAP2C, TFEB, THAP1, THAP11, THRA, TOP2B, TP53, TP63, TRIM28, TTF2, UBTF, USF1, USF2, VDR, WDR5, WRNIP1, WT1, XRN2, YAP1, YY1, ZBTB33, ZBTB7A, ZC3H11A, ZEB1, ZFP42, ZFP57, ZFX, ZIC3, ZKSCAN1, ZMIZ1, ZMYND8, ZNF143, ZNF217, ZNF263, ZNF274, ZNF384, ZNF652, ZZZ3

Column: 41598_2019_41248_MOESM3_ESM.xlsx-TF-PPI-Official_Symbol_Interactor_B
Caption: encodes a TF whose targets were also enriched in the Mediumpurple2 module (Supplementary Table **S2**)  Table S2
Genes (2253): ABRAXAS1, ADGRL2, AR, ARID1A, ARID1B, ARID3B, ARID5A, ARID5B, ATF3, ATF4, ATRX, BABAM2, BAG1, BATF, BATF3, BCOR, BHLHE40, BHLHE41, BICRA, BMI1, BRCA1, BRCA2, BRCC3, BRD10, BRD4, BRD7, BRD9, BRIP1, BRSK1, BTRC, CABYR, CALML3, CALR, CAMKV, CAPZB, CASP1, CASP9, CAV1, CAVIN1, CAVIN3, CBX1, CBX5, CBX7, CCDC120, CCDC124, CCNA2, CCNB1, CCND1, CCNE1, CCNH, CCNK, CCNT1, CCNT2, CDC16, CDC25B, CDC25C, CDC37, CDC5L, CDCA2, CDK1, CDK16, CDK2, CDK2AP1, CDK4, CDK6, CDK7, CDK8, CDK9, CDKN2A, CDKN2AIP, CDKN2D, CEBPA, CEBPB, CEBPE, CEBPG, CELA1, CENPB, CEP152, CEP350, CEP43, CEP57L1, CETN2, CHAF1A, CHD1, CHD2, CHD3, CHD4, CHD7, CHD8, CHEK1, CHEK2, CHRAC1, CIITA, CITED4, CKM, CLEC11A, CLK2, CLSPN, CMAS, CNBP, CNOT9, CNRIP1, CNTLN, CNTN4, COL1A1, COMMD1, COP1, COPE, COPS2, COX5B, CPNE1, CPNE2, CPNE4, CREB1, CREB3, CREB5, CREBBP, CREM, CRK, CRTC1, CRTC2, CRY2, CRYZL1, CS, CSGALNACT2, CSNK1D, CSNK2A1, CSNK2B, CSTF1, CSTF2, CTBP1, CTCFL, CTNNB1, CTNNBIP1, CTNND1, CTR9, CUBN, CUL1, CUL2, CUL3, CUL4A, CUL7, CUX1, CWF19L2, CYP1A1, DAB1, DACH1, DACH2, DALRD3, DAP3, DAPK3, DAXX, DAZAP1, DAZAP2, DBF4, DBP, DCAF1, DCAF15, DCAF6, DCC, DCLRE1C, DCN, DCX, DDB1, DDB2, DDIT3, DDX1, DDX19A, DDX23, DDX24, DDX39A, DDX49, DDX5, DDX54, DEAF1, DEK, DENND5A, DES, DHPS, DHX9, DKK1, DLG5, DLGAP1, DMAP1, DNAJA1, DNAJA3, DNAJB1, DNAJC11, DNAJC7, DNHD1, DNMT1, DNMT3B, DNMT3L, DOK5, DPF1, DPF2, DR1, DRG1, DSC3, DVL1, DVL2, DVL3, DYNC1H1, DYNC1LI1, DYNLT2B, E2F1, E2F2, E2F4, EBNA1BP2, ECPAS, EED, EFCAB6, EGFR, EGR1, EHHADH, EHMT2, EIF3B, EIF3D, EIF4A2, EIF4G1, EIF5B, ELAVL1, ELF3, ELK3, ELK4, ELOA, ELOB, ELOC, EMD, EMP3, ENO1, ENTR1, EP300, EP400, EPAS1, EPC1, EPO, ERBB2, ERBB3, ERBIN, ERCC2, ERCC3, ERCC5, ERCC6, ERCC8, ERG, ERO1B, ERP44, ESR1, ESR2, ESRRA, ETS1, ETS2, ETV1, ETV4, ETV5, EWSR1, EXD2, EYA2, EZH2, EZR, FAF1, FAF2, FAM161A, FAM184A, FAM90A1, FANCA, FANCC, FANCD2, FANCE, FANCF, FANCG, FAS, FBLN1, FBXL5, FBXO3, FBXO44, FBXO45, FBXO5, FBXW11, FBXW2, FBXW7, FBXW8, FEN1, FER, FEZ1, FGF12, FGFR1, FGFR3, FHIT, FHL1, FHL2, FHL3, FHL5, FKBP4, FKBP5, FLI1, FLII, FLNA, FLYWCH1, FMNL1, FOS, FOSB, FOSL1, FOSL2, FOXA1, FOXB1, FOXC1, FOXC2, FOXE1, FOXL2, FOXM1, FOXO1, FOXO3, FOXO4, FOXO6, FOXP3, FSHR, FUS, FXR2, FYN, FZR1, G3BP1, GAA, GABPA, GABPB1, GABPB2, GADD45GIP1, GAR1, GATA1, GATA2, GATA3, GATA4, GATA6, GATAD2B, GCC1, GCKR, GEMIN5, GFI1B, GFUS, GGN, GLI2, GLIS2, GLUL, GMEB1, GNE, GNL3L, GPN1, GPN3, GPS2, GPSM1, GRB2, GRIN1, GRIN2B, GRIP1, GSK3A, GSK3B, GSN, GTF2A1, GTF2B, GTF2E1, GTF2F1, GTF2F2, GTF2H1, GTF2H2, GTF2H3, GTF2H4, GTF2I, GTF2IRD1, GTF3C1, GTF3C2, GTF3C3, GTF3C4, GTF3C5, GTF3C6, H1-1, H1-2, H1-3, H2AC20, H2AC21, H2AC25, H2AX, H2BC11, H2BC3, H4C1, H4C16, HACD2, HAO2, HAUS1, HBB, HBP1, HCFC1, HCFC1R1, HCFC2, HDAC1, HDAC10, HDAC2, HDAC3, HDAC4, HDAC5, HDAC6, HDAC7, HDAC8, HDAC9, HECTD3, HEMGN, HERC1, HERC2, HEXIM1, HEXIM2, HGF, HIBADH, HIF1A, HINT1, HIPK2, HIPK3, HIRA, HIVEP1, HLTF, HMG20A, HMGA1, HMGA2, HMGB2, HMMR, HNF1A, HNF1B, HNF4A, HNRNPA1, HNRNPA2B1, HNRNPC, HNRNPD, HNRNPK, HNRNPM, HNRNPU, HNRNPUL1, HORMAD1, HOXA1, HOXA2, HOXD10, HPS6, HSF1, HSP90AA1, HSP90AB1, HSPA14, HSPA1A, HSPA1B, HSPA4, HSPA5, HSPA8, HSPB1, HSPB2, HSPD1, HTT, HUWE1, IBTK, ID3, IDE, IDH3G, IFI16, IFI30, IFRD1, IFT54, IFT74, IGF1, IGSF21, IKBKB, IKZF1, IL17RA, IL1B, IL6ST, ILF2, ILF3, ILK, IMMT, IMPDH1, ING1, ING2, ING4, ING5, INO80, INPP1, IPO8, IQGAP1, IRF1, IRF2, IRF3, IRF5, IRF7, ISG15, ISL1, ITGAV, ITIH3, ITIH5, ITPR1, ITPRID2, JAK1, JAK2, JMJD1C, JMJD6, JMY, JUN, JUNB, JUND, JUP, KARS1, KAT2A, KAT2B, KAT5, KAT6A, KAT7, KAT8, KCNAB2, KCNIP3, KCTD1, KCTD5, KDELR2, KDM1A, KDM2A, KDM2B, KDM3A, KDM4A, KDM4C, KDM4D, KDM5A, KDM5B, KEAP1, KIF1A, KIF1B, KIF20A, KIF22, KIF3B, KIFAP3, KIFC1, KIT, KLF1, KLF10, KLF11, KLF13, KLF15, KLF16, KLF2, KLF4, KLF5, KLF6, KLF8, KLK3, KMT5B, KPNA1, KRT18, KRT2, KRT40, KRTAP10-3, KRTAP10-5, KRTAP10-9, KTN1, L3MBTL1, LARP4, LATS2, LAX1, LCK, LCMT1, LCOR, LDB1, LDB2, LDHA, LDHB, LDHC, LEF1, LEO1, LETMD1, LGALS3, LGALS9, LHX3, LHX4, LIG3, LIMCH1, LMNA, LMNB1, LMO2, LMO4, LMX1A, LNX1, LONRF1, LRIF1, LRP6, LRPPRC, LRRFIP1, LRRK2, LSM14B, LZTR1, MACROH2A1, MAD2L2, MAF, MAFA, MAFB, MAFF, MAFG, MAGED1, MAGI1, MAGI2, MAML1, MAML2, MAN2C1, MAP3K1, MAP3K14, MAP3K2, MAP3K3, MAP3K5, MAP3K7, MAP4K4, MAP9, MAPK1, MAPK14, MAPK3, MAPK6, MAPK7, MAPK8, MAPK8IP3, MAPK9, MAPKAP1, MAPRE1, MAPT, MARCKSL1, MATK, MAVS, MAX, MAZ, MBD2, MBD3, MBIP, MBP, MCM2, MCM3, MCM3AP, MCM4, MCM5, MCPH1, MCRS1, MDC1, MDFI, MDM2, MDM4, MDN1, MECP2, MECR, MED1, MED10, MED12, MED12L, MED14, MED16, MED17, MED21, MED23, MED24, MED26, MED6, MED7, MEF2A, MEF2C, MEF2D, MEIS1, MEIS2, MEN1, MEOX2, MESD, MET, MGA, MGMT, MIA2, MID1, MID2, MIDN, MIER1, MIS12, MITF, MKI67, MLH1, MLH3, MLLT1, MLLT3, MLLT6, MMGT1, MN1, MNAT1, MNT, MOCOS, MORC2, MORF4L1, MORF4L2, MOV10, MPHOSPH8, MRE11, MRM2, MRPL19, MRPL27, MRPL36, MRTFA, MSH2, MSH3, MSH5, MSH6, MSN, MSRA, MST1, MSTO1, MTA1, MTA2, MTA3, MTF1, MTF2, MTOR, MTREX, MUC1, MXD1, MXD3, MXD4, MXI1, MYB, MYBBP1A, MYBL2, MYC, MYCBP, MYCBP2, MYCN, MYH6, MYO1B, MYO5C, MYO7A, MYO9A, MYO9B, MYOCD, MYOD1, MYOZ1, MYOZ2, MZT2B, N4BP2, NAA10, NAA15, NAA50, NAB1, NAB2, NACC1, NAGK, NANOG, NAP1L1, NAP1L4, NAT10, NBN, NCAPD2, NCAPD3, NCAPH2, NCBP2, NCKAP5L, NCKIPSD, NCOA1, NCOA2, NCOA3, NCOA4, NCOA6, NCOA7, NCOR1, NCOR2, NDE1, NDN, NDRG1, NDST1, NDUFA5, NDUFA8, NDUFAF3, NDUFS1, NDUFS2, NDUFS3, NEDD1, NEIL2, NEK11, NEK2, NEK9, NES, NEURL2, NEUROD1, NEUROG3, NF1, NF2, NFATC1, NFATC2, NFE2, NFE2L1, NFE2L2, NFE2L3, NFIA, NFIC, NFIL3, NFIX, NFKB1, NFKB2, NFKBIA, NFS1, NFYA, NFYB, NFYC, NHERF1, NHERF2, NHSL1, NINL, NIP7, NIPBL, NIT2, NKAPL, NKX2-5, NLK, NLRP10, NLRX1, NME1, NMI, NOC4L, NOL11, NOL6, NOLC1, NONO, NOP14, NOP2, NOP56, NOP58, NOTCH1, NOTCH3, NOXA1, NPAS2, NPC2, NPDC1, NPPA, NR0B1, NR0B2, NR1D1, NR1D2, NR1H2, NR1H3, NR1H4, NR1I2, NR1I3, NR2C1, NR2C2, NR2F1, NR2F2, NR3C1, NR3C2, NR4A1, NR4A3, NR5A1, NR5A2, NR6A1, NRDC, NRF1, NRIP1, NRIP3, NRXN3, NSD1, NSD2, NSF, NSMCE3, NSUN2, NTRK1, NUCB1, NUCB2, NUCKS1, NUCLEOLIN, NUDCD3, NUDT5, NUF2, NUFIP1, NUFIP2, NUMA1, NUMB, NUMBL, NUP133, NUP153, NUP188, NUP205, NUP210, NUP214, NUP62, NUP93, NUP98, NUPR1, NVL, NXF1, OAT, OBSCN, OBSL1, ODF2, OGT, OIP5, OLA1, OLFM2, OLIG1, ONECUT1, ONECUT2, OPA1, ORC1, ORC2, ORC3, ORC5, ORC6, OSGEP, OTUB1, OTX2, P4HA1, PA2G4, PABPC4, PABPN1, PACC1, PACSIN1, PAF1, PAK2, PAK6, PALB2, PARD3, PARG, PARK7, PARP1, PARP10, PASK, PATZ1, PAX2, PAX3, PAX5, PAX6, PAX8, PAX9, PAXIP1, PBRM1, PBX1, PBX2, PBX3, PBX4, PCBD1, PCBP1, PCBP2, PCDH15, PCGF1, PCGF2, PCGF3, PCGF5, PCGF6, PCK1, PCK2, PCLAF, PCMT1, PCMTD1, PCMTD2, PCNA, PCNX1, PCP2, PDCD6, PDCD7, PDE6A, PDE6G, PDHB, PDHX, PDLIM7, PDPR, PDS5A, PDZD2, PECR, PEG3, PELO, PELP1, PEX19, PEX5, PFDN4, PFDN5, PFKP, PGAM2, PGAM5, PGR, PHAX, PHB1, PHB2, PHC1, PHF12, PHF21A, PHF8, PHIP, PHLDB2, PHLDB3, PHLPP1, PIAS1, PIAS2, PIAS3, PIAS4, PIK3R1, PIK3R3, PILRB, PIM1, PIN1, PINX1, PIP4K2A, PISD, PITX1, PITX2, PKD1, PKIB, PKN3, PKNOX1, PKNOX2, PKP1, PLAC1, PLAGL1, PLAU, PLCG2, PLEC, PLEKHA5, PLEKHB2, PLEKHF2, PLG, PLIN3, PLK1, PLOD3, PLSCR1, PLSCR2, PLXDC1, PMEPA1, PML, PMS2, PNKP, PNMA5, PNO1, PNRC1, PNRC2, POGZ, POLB, POLD1, POLD2, POLDIP3, POLE, POLE3, POLH, POLR1A, POLR1D, POLR2A, POLR2B, POLR2C, POLR2D, POLR2E, POLR2G, POLR2H, POLR2I, POLR2J, POLR2L, POLR2M, POLR3C, POLR3D, POM121, POMGNT1, POP1, POU1F1, POU2AF1, POU2F1, POU2F2, POU3F2, PPAN, PPARA, PPARD, PPARG, PPARGC1A, PPARGC1B, PPFIA1, PPHLN1, PPID, PPIG, PPIP5K1, PPM1K, PPOX, PPP1CA, PPP1CB, PPP1CC, PPP1R13B, PPP1R13L, PPP1R18, PPP1R3A, PPP2CA, PPP2R1A, PPP2R2A, PPP2R2D, PPP2R3A, PPP2R5A, PPP2R5C, PPP2R5E, PPP5C, PPP6C, PPP6R1, PPP6R3, PPRC1, PPT1, PQBP1, PRAM1, PRC1, PRCP, PRDM1, PRDM13, PRDM14, PRDM2, PRDM5, PRDM6, PRDX1, PRDX3, PRDX5, PREP, PRKAA1, PRKAA2, PRKAB2, PRKACA, PRKAG3, PRKCA, PRKCB, PRKCD, PRKCE, PRKCG, PRKCQ, PRKDC, PRKG1, PRKN, PRMT1, PRMT2, PRMT5, PRMT7, PROP1, PROX1, PRPF3, PRPF38A, PRPF38B, PRPF4, PRPF40A, PRPF6, PRPF8, PRR20A, PRR20E, PRR5, PRSS21, PSAP, PSEN1, PSIP1, PSMA3, PSMA4, PSMA6, PSMA7, PSMB1, PSMB3, PSMB4, PSMB5, PSMC1, PSMC2, PSMC3, PSMC3IP, PSMC4, PSMC5, PSMC6, PSMD1, PSMD10, PSMD11, PSMD12, PSMD14, PSMD2, PSMD3, PSMD6, PSMD7, PSMD9, PSME3IP1, PSME4, PSMG1, PSPC1, PTCD3, PTEN, PTF1A, PTGES2, PTGES3, PTGS2, PTMA, PTMS, PTN, PTPN1, PTPN11, PTPN12, PTPN13, PTPN14, PTPRF, PTPRJ, PTPRK, PTPRQ, PTPRU, PTPRZ1, PUM1, PUM2, PURA, PWP1, PYCARD, PYCR2, PYGO2, QPCTL, QPRT, QSER1, RAB11FIP5, RAB13, RAB1A, RAB3GAP1, RAB3GAP2, RAB5A, RAB8B, RABAC1, RABEP2, RABGAP1L, RABGEF1, RACK1, RAD18, RAD21, RAD23B, RAD50, RAD51, RAD52, RAD54L2, RAD9A, RADIL, RAE1, RAF1, RAI1, RALBP1, RALY, RAN, RANBP2, RANBP9, RANGAP1, RARA, RARB, RARG, RARS1, RB1, RB1CC1, RBBP4, RBBP5, RBBP6, RBBP7, RBBP8, RBCK1, RBFOX1, RBFOX2, RBL1, RBL2, RBM14, RBM15, RBM15B, RBM17, RBM25, RBM26, RBM27, RBM28, RBM34, RBM42, RBM4B, RBM6, RBM7, RBM8A, RBMS2, RBMX, RBPJ, RBPMS, RCC1, RCC1L, RCC2, RCHY1, RCL1, RCN1, RCOR1, RCOR2, RCOR3, RDX, RECQL, RECQL5, REL, RELA, RELB, REPS2, RERE, REST, REV1, RFC1, RFC2, RFC3, RFC4, RFC5, RFX1, RFX3, RFX5, RFXANK, RGS13, RHOA, RHOBTB2, RHOBTB3, RHOJ, RICTOR, RIF1, RIMS2, RIN3, RING1, RIOK2, RNASE1, RNASEH2B, RNF111, RNF115, RNF126, RNF130, RNF14, RNF144A, RNF169, RNF2, RNF20, RNF216, RNF220, RNF25, RNF4, RNF40, RNF41, RNF43, RNF6, RNGTT, RNH1, ROBO2, RORA, RORC, RPA1, RPA2, RPA3, RPAP2, RPAP3, RPE, RPF2, RPGRIP1, RPL13, RPL18A, RPL21, RPL23, RPL27, RPL31, RPL36, RPL38, RPL4, RPL8, RPN1, RPN2, RPP30, RPRD1A, RPRD1B, RPS13, RPS21, RPS27, RPS27L, RPS3, RPS6KA1, RPS6KA3, RPS6KA4, RPS6KA5, RPS6KB1, RPS6KB2, RPS7, RPSA, RRAS, RREB1, RRP12, RSL1D1, RTF1, RTKN2, RUNX1, RUNX1T1, RUNX2, RUNX3, RUVBL1, RUVBL2, RWDD2B, RWDD4, RXRA, RXRB, RXRG, RYBP, RYK, SACK1A, SAFB, SAFB2, SALL1, SALL2, SALL3, SALL4, SAMD4B, SAP130, SAP30, SAPCD1, SART3, SASS6, SAT1, SATB1, SATB2, SAV1, SCAF11, SCLT1, SCOC, SCYL1, SDC1, SDC2, SDF4, SDK1, SDK2, SEC13, SEC16A, SEC31B, SEC61B, SEC63, SELENBP1, SELENOP, SENP1, SENP2, SENP3, SERBP1, SERPINH1, SERTAD1, SERTAD2, SET, SETD1A, SETD5, SETD6, SETD7, SETDB1, SETX, SF1, SF3A1, SF3B1, SF3B3, SFN, SFPQ, SGF29, SGO1, SGO2, SGTA, SH2B1, SH2D1A, SH3BP4, SHMT2, SHOC2, SHOX2, SHPRH, SIAH2, SIN3A, SIN3B, SIPA1, SIPA1L2, SIRT1, SIRT2, SIRT5, SIRT6, SIRT7, SIX1, SIX5, SKI, SKIL, SKP1, SKP2, SLAIN2, SLAMF7, SLC16A1, SLC25A1, SLC25A11, SLC25A12, SLC25A13, SLC25A3, SLC39A10, SLC39A6, SLIT2, SLITRK3, SLMAP, SMAD1, SMAD2, SMAD3, SMAD4, SMAD5, SMAD6, SMAD7, SMAD9, SMARCA1, SMARCA2, SMARCA4, SMARCA5, SMARCAD1, SMARCAL1, SMARCB1, SMARCC1, SMARCC2, SMARCD1, SMARCD2, SMARCD3, SMARCE1, SMC1A, SMC2, SMC3, SMC4, SMCHD1, SMN1, SMTN, SMURF1, SMURF2, SMYD1, SNAI1, SNAI2, SNAI3, SNAP47, SNCA, SNCG, SND1, SNIP1, SNRNP200, SNRNP70, SNRPA1, SNRPB, SNRPC, SNRPD1, SNRPD3, SNRPN, SNW1, SNX17, SNX25, SNX3, SNX6, SOCS1, SOCS3, SOCS6, SORBS3, SORD, SORT1, SOX12, SOX15, SOX2, SOX21, SOX30, SOX4, SOX5, SOX6, SOX8, SOX9, SP1, SP100, SP2, SP3, SP4, SPAG9, SPATA4, SPATS2L, SPDEF, SPECC1, SPEG, SPEN, SPHK1, SPI1, SPIB, SPIRE2, SPOP, SPP1, SPTBN1, SPTLC1, SQOR, SQSTM1, SRA1, SRC, SRCAP, SREBF1, SREBF2, SRF, SRFBP1, SRP54, SRP68, SRP72, SRP9, SRPK2, SRRM1, SRRT, SRSF1, SRSF11, SRSF3, SRSF4, SRSF7, SRSF9, SS18, SS18L1, SSB, SSBP1, SSBP2, SSBP3, SSBP4, SSH3, SSR1, SSR4, SSRP1, SSX2IP, ST6GALNAC2, STAC2, STAG1, STARD13, STAT1, STAT2, STAT3, STAT5A, STAT5B, STAT6, STING1, STIP1, STK11IP, STK16, STK35, STMN1, STOML1, STRAP, STRN, STRN3, STUB1, STX18, STX6, STXBP2, SUB1, SUCLG1, SUDS3, SUFU, SUGP1, SUGP2, SULT2A1, SUMO1, SUMO2, SUPT16H, SUPT3H, SUPT5H, SUPT6H, SUPT7L, SURF6, SUV39H1, SUV39H2, SUZ12, SVEP1, SVIL, SYCP1, SYF2, SYK, SYN1, SYNGAP1, SYNGR3, SYT1, SYT6, TAB2, TACC1, TACC2, TACC3, TADA1, TADA2A, TADA3, TAF1, TAF10, TAF11, TAF12, TAF13, TAF1B, TAF2, TAF3, TAF4, TAF4B, TAF5, TAF5L, TAF6, TAF6L, TAF7, TAF7L, TAF8, TAF9, TAF9B, TAL1, TANK, TAP1, TARDBP, TARS1, TARS3, TAT, TATDN2, TAX1BP3, TBC1D10A, TBC1D15, TBC1D22B, TBC1D4, TBCD, TBK1, TBL1XR1, TBL1Y, TBP, TBPL1, TBX1, TBX2, TBX20, TBX21, TBX3, TBX5, TCAP, TCEA2, TCEAL1, TCEANC, TCERG1, TCF12, TCF20, TCF21, TCF3, TCF4, TCF7, TCF7L1, TCF7L2, TCP1, TCTA, TDP2, TEAD1, TEAD2, TEAD3, TEAD4, TEKT1, TEKT4, TENT2, TENT4B, TERF1, TERF2, TERF2IP, TERT, TET1, TET2, TEX10, TEX101, TEX14, TF, TFAM, TFAP2A, TFAP2B, TFAP2C, TFAP2D, TFAP4, TFB2M, TFCP2, TFCP2L1, TFDP1, TFDP2, TFE3, TFEB, TFEC, TFPT, TGFB1I1, TGFBR1, TGFBR2, TGFBRAP1, TGIF1, TGIF2, TGM2, TGS1, THADA, THAP1, THAP11, THAP2, THAP3, THAP7, THBS1, THOC2, THOC3, THOC5, THPO, THRA, THRB, THRSP, THUMPD1, TIA1, TIAL1, TIAM1, TICAM1, TIMELESS, TINAGL1, TINF2, TIRAP, TKT, TLE1, TLE2, TLE3, TLE4, TLE6, TLR2, TLR4, TLX1, TLX2, TLX3, TM4SF19, TM9SF2, TM9SF4, TMED1, TMEM161A, TMEM213, TMF1, TMOD3, TMPO, TMPRSS12, TMTC1, TNFRSF11A, TNIP2, TNK2, TNPO1, TNPO3, TNRC18, TNS2, TOB1, TOB2, TOLLIP, TOM1L2, TOMM70, TONSL, TOP1, TOP2A, TOP2B, TOPBP1, TOPORS, TOR3A, TOX4, TP53, TP53BP1, TP53BP2, TP53INP1, TP53RK, TP63, TP73, TPD52L2, TPI1, TPM1, TPM2, TPM3, TPM4, TPP2, TPT1, TPTE2, TPX2, TRA2A, TRAF1, TRAF2, TRAF3, TRAF3IP2, TRAF4, TRAF6, TRAF7, TRAPPC10, TRAPPC11, TRAPPC2L, TRAPPC4, TRAPPC5, TRAPPC9, TRERF1, TRIAP1, TRIB3, TRIM11, TRIM16, TRIM21, TRIM23, TRIM24, TRIM25, TRIM26, TRIM27, TRIM28, TRIM29, TRIM32, TRIM33, TRIM35, TRIM41, TRIM44, TRIM46, TRIM5, TRIM59, TRIM6, TRIM62, TRIM63, TRIM65, TRIM68, TRIM74, TRIM8, TRIO, TRIP10, TRIP12, TRIP4, TRIP6, TRMT11, TRMT1L, TRMT6, TRMT61A, TRO, TRPC4AP, TRPM1, TRPV5, TRRAP, TSC2, TSC22D1, TSC22D3, TSC22D4, TSEN34, TSEN54, TSG101, TSHR, TSHZ3, TSN, TSNAX, TSPYL1, TSR1, TSSC4, TSSK3, TSSK4, TTC23, TTC27, TTC5, TTF1, TTF2, TTK, TTLL12, TTLL5, TUBA1A, TUBA1B, TUBA1C, TUBA4A, TUBA8, TUBB, TUBB2A, TUBB2B, TUBB3, TUBB4A, TUBB4B, TUBE1, TUBG1, TUBGCP2, TUBGCP3, TUFM, TUFT1, TULP2, TUT1, TUT4, TWF2, TWIST1, TWIST2, TXLNA, TXLNG, TXN, TXN2, TXNIP, TXNL4A, TXNL4B, TXNRD1, TXNRD2, U2AF2, U2SURP, UBAP2L, UBD, UBE2A, UBE2B, UBE2C, UBE2D1, UBE2D2, UBE2D3, UBE2E1, UBE2E2, UBE2E3, UBE2H, UBE2I, UBE2J1, UBE2K, UBE2L3, UBE2L6, UBE2M, UBE2N, UBE2Q1, UBE2R2, UBE2T, UBE2W, UBE3A, UBE3C, UBE4A, UBE4B, UBL4A, UBQLN1, UBQLN4, UBR2, UBR4, UBR5, UBTD1, UBTF, UBXN1, UCHL1, UCHL3, UCHL5, UFD1, UHMK1, UHRF1, UHRF2, UIMC1, ULK1, UNC45A, UNC5CL, UNK, UPF1, UPF2, USF1, USF2, USH2A, USHBP1, USO1, USP10, USP11, USP12, USP14, USP15, USP19, USP2, USP21, USP22, USP24, USP26, USP28, USP29, USP31, USP34, USP36, USP37, USP39, USP4, USP42, USP53, USP7, USP8, USP9X, UTP14A, UTP23, UTP4, UXT, VAC14, VAPA, VARS1, VASN, VASP, VAT1, VAV2, VCL, VCP, VDR, VEZT, VGLL3, VGLL4, VHL, VIM, VPS18, VPS28, VPS33A, VPS37B, VPS39, VPS41, VPS52, VPS53, VPS72, VRK1, VRK2, VRK3, VRTN, VSIG8, VTA1, VTI1B, VWA5A, WAPL, WAS, WASF1, WASF2, WDFY1, WDFY2, WDFY3, WDHD1, WDR18, WDR20, WDR26, WDR3, WDR33, WDR47, WDR48, WDR5, WDR59, WDR6, WDR70, WDR75, WDR77, WDR82, WDR83, WEE1, WHR1, WIPI1, WIZ, WNK1, WNT2B, WRN, WRNIP1, WT1, WTAP, WWOX, WWP1, WWP2, WWTR1, XAF1, XBP1, XDH, XPA, XPC, XPO1, XPO4, XPO5, XPO6, XPOT, XRCC1, XRCC5, XRCC6, XRN1, XYLT1, YAF2, YAP1, YBX1, YBX2, YEATS2, YEATS4, YLPM1, YPEL5, YTHDF1, YTHDF2, YWHAB, YWHAE, YWHAG, YWHAH, YWHAQ, YWHAZ, YY1, ZBTB1, ZBTB10, ZBTB16, ZBTB17, ZBTB2, ZBTB20, ZBTB22, ZBTB3, ZBTB32, ZBTB33, ZBTB34, ZBTB4, ZBTB48, ZBTB49, ZBTB5, ZBTB7A, ZBTB7B, ZBTB7C, ZBTB8A, ZBTB9, ZC3H11A, ZC3H12A, ZC3H18, ZC3HAV1, ZCCHC10, ZCCHC12, ZCCHC14, ZCCHC3, ZCCHC8, ZDBF2, ZDHHC13, ZDHHC17, ZDHHC24, ZDHHC3, ZDHHC5, ZEB1, ZEB2, ZFAND4, ZFHX3, ZFHX4, ZFP42, ZFP62, ZFP91, ZFPM1, ZFPM2, ZFR, ZFX, ZFYVE19, ZFYVE21, ZFYVE9, ZGPAT, ZHX1, ZIC2, ZIC3, ZKSCAN1, ZKSCAN4, ZMAT3, ZMIZ1, ZMIZ2, ZMYM2, ZMYND11, ZMYND8, ZNF121, ZNF124, ZNF148, ZNF205, ZNF212, ZNF217, ZNF232, ZNF24, ZNF251, ZNF280D, ZNF281, ZNF318, ZNF329, ZNF335, ZNF35, ZNF384, ZNF397, ZNF407, ZNF420, ZNF423, ZNF436, ZNF451, ZNF462, ZNF467, ZNF483, ZNF496, ZNF511, ZNF512, ZNF512B, ZNF521, ZNF524, ZNF536, ZNF579, ZNF592, ZNF609, ZNF638, ZNF644, ZNF668, ZNF687, ZNF704, ZNF76, ZNF787, ZNF830, ZNF865, ZNHIT1, ZNHIT3, ZNRD2, ZSCAN10, ZSCAN20, ZSCAN21, ZSCAN5A, ZWINT, ZZZ3

Column: 41598_2019_41248_MOESM2_ESM.xlsx-reported_genes-Unnamed_1
Caption: PD patients and control subjects (N = 4–15 per group per dataset; Supplementary Table **S1**)  Table S1
Genes (6): CSAG2, HBB, KRTAP10-7, LBP, POLR3G, TP53INP2

Column: 41598_2019_41248_MOESM2_ESM.xlsx-reported_genes-Unnamed_2
Caption: PD patients and control subjects (N = 4–15 per group per dataset; Supplementary Table **S1**)  Table S1
Genes (191): ABHD14B, ABHD4, ABI2, ACAA2, ADCYAP1R1, ADGRB1, ADORA3, AEN, ALG12, AMOT, ANTXR2, AP2S1, APH1A, ART4, ASGR2, ATF7, AVPR1B, CBL, CCDC97, CD33, CD37, CD68, CDK5R2, CFAP45, CHRM5, COL3A1, COPS6, CSF3R, CSRP2, CYP3A4, DAZAP2, DDIT4, DHH, DHX37, DLL4, DLX6, DNAJC3, DOK1, DPAGT1, DSCC1, DUSP10, ECM2, EGFR, EGR2, ERCC2, EYA2, FAM131B, FAS, FBP1, FGF23, FKRP, FKTN, FOLR1, GABRA3, GABRA6, GABRG3, GFI1B, GJA4, GJA8, GJC2, GNRH1, GPSM3, GRIK2, GTPBP1, GXYLT1, HERPUD1, HOXB4, HSD17B4, IFI27, IGDCC3, IGFBP4, IL20RA, ITIH1, ITPR2, JUND, KCNJ8, KLK10, KLKB1, L3MBTL2, LAMP3, LFNG, LIMS1, LIMS2, LMOD1, LY6G6C, MCAM, MFAP2, MFHAS1, MFRP, MGAM, MID1IP1, MXRA8, NCAPD3, NFATC1, NFKBIA, NFRKB, NFYC, NLRP1, NOD1, NOSTRIN, NR4A3, NTNG1, OBSCN, OMD, OMP, OR10A4, PATJ, PAX4, PCDHGA9, PCNX1, PEX6, PEX7, PIK3R5, PLCH1, PNLIPRP2, PNPLA2, PREB, PRKCSH, PRKD3, PRL, PXDN, RAB33B, RBBP8, RECK, RGS1, RNASE4, ROBO3, RPLP0, RPS19, RRAS, S1PR4, SAMSN1, SATB2, SCTR, SDC4, SELPLG, SEZ6L, SH3BP4, SIM1, SIPA1, SLC10A1, SLC12A7, SLC22A6, SLC2A5, SLC66A1, SLC67A2, SLC6A2, SOAT2, SP4, SPAG6, SSTR3, ST7L, SYNPO2L, TAGLN, TBXAS1, TEKT1, TGM1, TKTL1, TLE5, TLN2, TNFRSF11B, TNR, TNS2, TP53, TP73, TREM2, TRIL, TRIP10, TRPC4, TRPM4, TSPAN6, UCP1, UCP2, UGT2A1, USH2A, USP30, UTS2R, VAC14, VANGL1, VWF, WAPL, WNK4, WWTR1, XRCC6, ZBED2, ZC3H7B, ZDHHC9, ZMIZ1, ZMYND10, ZWILCH, ZZEF1
